Paper: PMC7796386
Source: Rummagene, which extracts columns of genes from supplementary tables. Genes are given as human symbols even where the study used another organism, and not in the table's order.

Column: 13287_2020_2115_MOESM1_ESM.docx-0-Gene
Caption: free (Beyotime, China), RNA was quantified with NANO drop 2000 (Thermo Fisher Scientific), and **1**  Additional file 1: Supplementary Table S1. Primer sequences used for q-PCR
Genes (9): GAPDH, GFAP, NANOG, PAX6, POU5F1, S100B, SOX1, SOX2, TUBB3
